Paper: PMC9509637
Source: Rummagene, which extracts columns of genes from supplementary tables. Genes are given as human symbols even where the study used another organism, and not in the table's order.

Column: 40246_2022_Article_417.nxml--Gene
Caption: in all gnomAD populations (32.6%) [18]. Similarly, the impaired function allele C at SLCO1B1: rs**4**  Genotypes frequencies and a comparison of alternative allele frequency in UAE cohort and gnomAD all populationsCYP2C19VKORC1CYP2C9CYP4F2SLCO1B1
Genes (5): SLCO1B1 CYP2C9 CYP2C19 CYP4F2 VKORC1
